Paper: PMC7610580
Gene lists read by software from the paper's tables and supplementary files (Rummagene). Names were converted to human gene symbols, whatever the organism studied; row order is not kept.

Column: v1.xml-Table_1-Gene
Genes (81): ANO3, AQP12A, ASIC1, ASIC4, BSND, CACNA1E, CACNA1S, CACNA2D2, CACNG2, CACNG3, CACNG7, CACNG8, CATSPER1, CATSPER3, CATSPER4, CATSPERD, CHRNA10, CHRNA2, CHRNA3, CHRNB2, CHRNB3, CHRND, CHRNE, CHRNG, CLCN1, GABRA1, GABRA2, GABRA3, GABRA4, GABRA5, GABRB1, GABRB2, GABRD, GABRG1, GABRG2, GABRR1, GJA8, GJB2, GJB4, GRIA1, GRIA2, GRIA4, GRID2, GRIK3, GRIN1, GRIN2A, GRIN2B, HCN1, KCNA1, KCNA2, KCNA7, KCNC1, KCNC2, KCNF1, KCNG2, KCNH1, KCNH7, KCNJ1, KCNJ6, KCNJ9, KCNK12, KCNK4, KCNK7, KCNN1, KCNQ2, KCNQ3, KCNRG, KCNU1, KCNV1, KCNV2, PKD2L2, RYR1, RYR2, SCN2A, SCN2B, SCN3A, SCN3B, SCN5A, SCN8A, TRPM7, TRPM8

Column: v1.xml-Table_1-a_k_a
Genes (34): ANO3, AQP12A, CACNA1E, CACNA1S, CACNG1, CATSPER1, CATSPER3, CHRNE, CHRNG, CLCN1, GJA8, GJB2, GJB4, GRIA1, GRIA2, GRIA4, GRID2, GRIK3, GRIN1, GRIN2A, GRIN2B, KCNH1, KCNH7, KCNK12, KCNK4, KCNK7, KCNN1, KCNU1, KCNV2, PKD2L2, SCN2A, SCN3A, SCN5A, SCN8A

Column: v1.xml-Table_2-α1_subunit
Genes (7): CACNA1B, CACNA1D, CACNA1F, CACNA1G, CACNA1H, CACNA1I, CACNA1S
